Paper: PMC8248162 (part 2 of 2)
Source: Rummagene, which extracts columns of genes from supplementary tables. Genes are given as human symbols even where the study used another organism, and not in the table's order.

Column: ALZ-17-984-s008.xlsx-Human-Customer_Identifier
Caption: Supplementary information  Click here for additional data file
Genes (51): BAIAP2, CBLN3, CELF1, CLASRP, CLTC, CMTM5, COL3A1, DSP, EXD3, FAAH, FAHD2A, FAHD2B, FAT2, FMOD, GAPDH, GJB2, GRAMD2B, GRM4, GUSB, HBA2, HPRT1, HSPA6, IGSF8, IL3RA, MAP1LC3A, MBP, MOBP, NDUFS7, NIFK, OGN, PDIA2, PENK, PGK1, POLR2F, PTGDS, QTRT1, RANBP3L, SEMA3B, SH3GL3, SLC13A4, SLC47A1, SLC6A12, SLC6A20, SNRNP70, SPART, SPTLC3, SST, STEAP4, TCFL5, TUBB, VGF

Column: ALZ-17-984-s008.xlsx-Human-HUGO_Gene
Caption: Supplementary information  Click here for additional data file
Genes (52): BAIAP2, CBLN3, CELF1, CLASRP, CLTC, CMTM5, COL3A1, DSP, EXD3, FAAH, FAHD2A, FAHD2B, FAT2, FMOD, GAPDH, GJB2, GRAMD2B, GRM4, GUSB, HBA2, HPRT1, HSPA6, IGSF8, IL3RA, MAP1LC3A, MBP, MOBP, MRAS, NDUFS7, NIFK, OGN, PDIA2, PENK, PGK1, POLR2F, PTGDS, QTRT1, RANBP3L, SEMA3B, SH3GL3, SLC13A4, SLC47A1, SLC6A12, SLC6A20, SNRNP70, SPART, SPTLC3, SST, STEAP4, TCFL5, TUBB, VGF

Column: ALZ-17-984-s018.tsv--Gene_symbol
Caption: Supplementary information  Click here for additional data file
Genes (31): AKAP8L, ARGLU1, ARHGAP33, ARHGEF40, ATXN7L2, BRSK1, CCAR1, CCNT2, CDK17, CIT, FHL1, FNBP4, GRIA2, HMGN3, IP6K2, KCTD17, KMT2E, MEAF6, NIPBL, NR1D1, NRBP1, PCBP2, PNPLA6, RYR3, SRRM2, SRSF6, TCERG1, TIAL1, TNIK, TPM1, UBE2D3

Column: ALZ-17-984-s003.xlsx-Supplementary_Table_7_celltype-Unnamed_1
Caption: Supplementary information  Click here for additional data file
Genes (102): ABCA8, ACSBG1, ACSS1, ADHFE1, ADORA3, AIFM3, ALDH1L1, ANXA3, ATP13A4, BCAN, BTNL9, C3, CA4, CARNS1, CCP110, CD22, CD74, CDK19, CHI3L1, CIT, CKMT1B, CLDN10, CLMN, CNDP1, CNTN2, COL5A3, CREB5, CRYAB, CSF3R, CTSL, CYP4V2, DNM1, ENTREP1, ERBB3, FA2H, FGFR3, FRRS1L, GGT5, GRIK2, GRIN2C, HAPLN2, HEPH, HYAL2, ID3, ITGAX, KCNC2, LAT2, LDB3, LGI4, LGMN, MLXIPL, MOG, MPP1, MSI2, NETO1, NOS1AP, NR4A1, NTM, PAPLN, PDE1C, PEX5L, PIEZO2, PLEKHH1, PLIN5, PRODH, PRUNE2, PTPDC1, PXK, PXN, RANBP3L, RGR, RGS1, RHBDF2, RIMBP2, RTKN, RTN1, RYR2, RYR3, SERPINF1, SH3TC2, SLC11A1, SLC12A5, SLC25A18, SLC25A48, SLC2A5, SLC5A11, SLC5A6, SLC6A12, SLCO1C1, SLCO4A1, ST18, STAT4, STON2, STOX1, TIE1, TMEM144, TMEM235, TPM2, TTLL7, TTYH1, XAF1, ZFYVE21

Column: ALZ-17-984-s003.xlsx-Supplementary_Table_7_celltype-Unnamed_3
Caption: Supplementary information  Click here for additional data file
Genes (65): ABCA2, ABCC8, ABLIM1, ACSL6, AIFM3, APPL2, ARRB2, ASPA, CACNA1B, CACNA2D3, CAMK1, CCP110, CDK18, CELF5, CELSR3, CLSTN2, CNTN2, CORO1A, DNAJB2, DTNA, EFNB3, FLNB, GJC3, GPCPD1, GRIN2C, GRM2, GRN, HAPLN2, HEXA, HEXB, IQSEC3, ITIH3, JAM3, JOSD2, KNDC1, L1CAM, LGI3, LTBP4, MAN2B1, MAP7, MYRF, NFASC, NPAS4, NTSR2, NWD1, PHLDB1, PLEKHO1, PLTP, PLXNB3, PNCK, PRKCD, PRODH, RNF13, SERINC5, SIRT2, SLC12A5, SLC27A1, SLC4A4, SLC6A6, TFRC, TMEM151A, TPPP3, TREM2, TTYH1, TYRO3

Column: ALZ-17-984-s009.tsv--gene
Caption: Supplementary information  Click here for additional data file
Genes (70): ACADS, ACTN1, ACTN2, ACTN4, ANK3, ATG4B, ATL2, CACNA1B, CAPN2, CMBL, CORO2B, CRTC1, CSNK1E, CTSD, DOCK3, DPP7, DTNA, ETFDH, FAM120A, FXR1, GAA, GANAB, GCA, GPI, GPSM1, GRIA2, KLC1, MACF1, MAST3, MGST3, MSI2, NAXD, NDRG2, NDUFS3, NDUFS7, NDUFV1, NMT1, OTUB1, P4HB, PADI2, PDHA1, PDXK, PLEC, PLXNB1, PPFIA4, PRMT1, PTK2B, RAB18, RPL31, SCAMP3, SCRIB, SEPTIN10, SEPTIN9, SERPINB6, SERPINI1, SF1, SLC25A18, SLC25A27, SLC25A3, SPAG9, SYT7, TBC1D10B, TBC1D9B, TJP2, TPP2, TRIM9, TSC1, TTYH1, UBA1, UQCC1

Column: ALZ-17-984-s001.txt--Gene_symbol
Caption: Supplementary information  Click here for additional data file
Genes (739): ABCA2, ABCC5, ABCC8, ABTB1, ACAP2, ACAP3, ACBD4, ACHE, ACIN1, ACSL6, ACSS2, ACTL6B, ACTN1, ACTN4, ADAM11, ADAM15, ADAMTS10, ADAR, ADGRB1, ADSS2, AFDN, AGRN, AIFM3, AKAP8L, AKT2, AKTIP, AMZ2, ANAPC2, ANAPC5, ANK3, ANKRD10, ANKRD13D, ANKRD24, ANKS1B, ANO8, AP2A1, AP3D1, APBA2, APBB3, APC2, APPL1, APPL2, ARFGAP1, ARFGAP2, ARFIP2, ARGLU1, ARHGAP21, ARHGAP33, ARHGEF1, ARHGEF17, ARHGEF2, ARHGEF4, ARHGEF40, ARHGEF7, ARPP21, ARRB2, ARSA, ARVCF, ASAH1, ASIC1, ATAD3A, ATF6B, ATG16L1, ATG16L2, ATG2A, ATL2, ATOSA, ATOSB, ATP11A, ATP11B, ATP6V0B, ATP8B2, ATXN7L2, AUP1, B3GAT1, B4GALNT4, BACE1, BAG6, BAIAP2, BAIAP3, BCAN, BCLAF1, BEGAIN, BIN1, BIRC2, BLTP3B, BOP1, BRD2, BRD8, BRD9, BRSK1, BRSK2, BRWD1, C2CD5, CABIN1, CABP1, CACNA1A, CACNA1B, CALCOCO1, CAMKK1, CAPN2, CARMIL2, CARS1, CASC3, CASKIN1, CC2D1A, CC2D1B, CCAR1, CCAR2, CCDC136, CCDC88A, CCNH, CCNL1, CCNL2, CCNT2, CCP110, CCT6A, CDC16, CDC34, CDC42BPB, CDK17, CDK18, CDK5RAP3, CELF5, CFL2, CHKA, CHPF2, CIC, CINP, CIT, CIZ1, CKAP5, CLASRP, CLCN7, CLK2, CLK4, CLUH, CNOT1, CNOT12, CNOT3, CNTN2, COG1, COLGALT1, COPG2, COQ9, CORO1A, CORO1B, CORO2B, CPNE9, CPSF1, CPSF6, CPSF7, CPT1C, CREB3, CRELD1, CROCC, CRTC1, CRTC2, CRY2, CSNK1A1, CSNK1E, CTNND1, CTSA, CTTN, CTTNBP2, CUEDC1, CXXC1, CYP46A1, CYTH1, DAP3, DAPK1, DAZAP1, DBN1, DCLK2, DDHD2, DDX5, DENND4B, DENND6B, DFFA, DGAT1, DGKQ, DGKZ, DHX15, DHX30, DIP2A, DMPK, DMTF1, DNAJC7, DNM1L, DNM2, DNMT3A, DOCK10, DOCK3, DOCK4, DOCK9, DOP1A, DOT1L, DPF1, DPF2, DPP6, DPYSL4, DTNA, DZIP1, EDC4, EEF1B2, EEF1D, EIF2AK4, EIF2D, EIF4E2, ELP1, ENSA, EPN2, EPS15L1, EVI5L, EVL, EXOC7, EXOSC10, FAAH, FAM120A, FAM120B, FAM171A2, FAM193B, FAM53C, FAR1, FARP1, FASTKD4, FBRS, FBRSL1, FBXL2, FBXL5, FBXO44, FCHO1, FGFR2, FHIP2B, FHL1, FIBP, FKBP15, FLII, FLNB, FLOT1, FNBP1, FNBP4, FNDC4, FSD1, FUBP1, FUS, GAA, GBA2, GBF1, GGA1, GGA2, GGT7, GIPC1, GLT8D1, GNAO1, GNAS, GNPAT, GNPTG, GOLGA2, GPR162, GPS1, GPSM1, GRAMD1A, GRIA2, GRIK2, GRIN1, GRIN2C, GRIPAP1, GRN, GTPBP2, HAGH, HAPLN2, HARS2, HBS1L, HDAC3, HDAC5, HDAC7, HECTD1, HERC4, HERPUD2, HEXB, HEXD, HGS, HID1, HMGN3, HNRNPA2B1, HNRNPA3, HNRNPH1, HNRNPH3, HNRNPL, HNRNPU, ICA1, ICAM5, IDH3B, IFFO1, IFT172, IGSF8, IGSF9B, IKBKB, ILKAP, IMPDH1, INF2, INPP4A, INPP5B, INPPL1, INTS1, INTS10, IP6K2, IPO13, IQGAP1, IQSEC2, IST1, IVD, IVNS1ABP, IZUMO4, JAG2, JAM3, JMJD1C, JOSD2, KALRN, KCNC1, KCNC3, KCNH3, KCNIP2, KCNJ9, KCNQ2, KCNT1, KCTD17, KCTD6, KIFC2, KIFC3, KLC1, KLHDC2, KLHL22, KMT2E, KNDC1, KTN1, L1CAM, LAMTOR2, LAS1L, LDB1, LEMD2, LIN7B, LLGL1, LMNA, LMO7, LMTK3, LONP1, LPCAT4, LRP3, LRRC7, LTBP3, LTBP4, LZTR1, LZTS2, M6PR, MACF1, MADD, MAGI1, MAN1B1, MAN2A2, MAN2C1, MAP2K7, MAP3K10, MAP3K12, MAP6, MAP7, MAPK11, MAPK8IP1, MAPKBP1, MARK3, MAST3, MAT2A, MATK, MAU2, MBD6, MCCC1, MCF2L, MCM3AP, MDM4, MEAF6, MED12, MED23, MED24, MED25, MEPCE, MFN1, MGAT4B, MGAT5B, MIA3, MIB2, MICAL2, MICAL3, MIGA2, MINK1, MKNK2, MLLT6, MON2, MPRIP, MPV17, MROH1, MRPS15, MRPS5, MSI2, MTA1, MTA2, MTHFR, MYBBP1A, MYEF2, MYO18A, MYO9B, NAA20, NACA, NACAD, NADK, NAE1, NAGK, NAP1L1, NARF, NAV2, NAXD, NCBP1, NCKIPSD, NCOR2, NDOR1, NDUFS2, NDUFS3, NDUFV1, NECAB3, NEURL4, NFASC, NGEF, NIPBL, NISCH, NOC2L, NOL7, NOS1AP, NPDC1, NPRL2, NR1D1, NR4A1, NRBP1, NRBP2, NRDC, NRXN2, NSUN2, NT5C2, NUB1, NUMA1, NUMBL, OCIAD1, ODF2, OGDHL, ORC4, OTUD5, OXA1L, P4HTM, PAN2, PANK2, PANK4, PAPOLA, PAXBP1, PBX2, PCBP2, PCMTD2, PDCD5, PDE4DIP, PDLIM7, PDXDC1, PER1, PFKP, PGP, PHB2, PHC1, PHF1, PHLDB1, PHTF1, PI4KB, PIAS2, PITPNM2, PKD1, PLEC, PLEKHA6, PLEKHG5, PLXNA3, PLXNB1, PLXNB3, PLXND1, PMPCB, PNCK, PNPLA6, POGZ, POLG, POMGNT1, POU6F1, PPFIA4, PPIL2, PPP1R12C, PPP1R21, PPP6R1, PPP6R2, PRKCSH, PRMT2, PRODH, PRPF38B, PRPF39, PRPSAP1, PRR7, PRRC2A, PRRC2C, PRRT1, PSIP1, PSMD13, PSMD3, PTCD3, PTDSS2, PTMS, PTOV1, PTPN1, PTPN23, PTPRD, PTPRN, PXK, PXN, R3HDM1, RAB11FIP3, RABL6, RAF1, RAI1, RALGAPA1, RALGDS, RAPGEF3, RBBP4, RBBP6, RBCK1, RBM10, RBM17, RBM26, RBM39, RBM5, RBM6, RCBTB1, RECQL5, REEP2, REPS1, RIMBP2, RIPOR1, RNF112, RNF126, RNF220, RNPS1, ROGDI, RPL28, RPS6KA4, RPS6KL1, RSRC2, RUFY2, RUSC2, RXRB, RYR3, SAFB, SAFB2, SART1, SART3, SAT1, SBF1, SCAF1, SCAP, SCN1B, SCRIB, SEC61A2, SETD5, SF1, SFPQ, SFSWAP, SGSM2, SGSM3, SH2B1, SH3GL1, SH3GLB2, SHANK3, SHARPIN, SHC2, SHISA7, SIDT2, SIN3B, SIRT2, SLC12A5, SLC22A17, SLC25A27, SLC25A28, SLC25A36, SLC27A1, SLC27A4, SLC35H1, SLC38A10, SLC6A6, SLC6A7, SMARCD3, SMG9, SMPD4, SNF8, SNRNP70, SNX1, SNX14, SNX17, SORBS3, SPAG9, SPEG, SPPL2B, SPTAN1, SPTBN1, SPTBN4, SRCIN1, SREBF1, SRGAP2, SRRM2, SRRM3, SRRT, SRSF10, SRSF11, SRSF6, SSBP4, SSH3, STARD3, STAT2, STK11IP, STK25, STRIP1, STRN4, SUGP1, SUN1, SYMPK, SYNGAP1, SYT3, SYT7, SZT2, TAF15, TAMALIN, TAOK2, TBC1D10B, TBC1D13, TBC1D17, TBK1, TBKBP1, TCEA2, TCERG1, TCP1, TECR, TFRC, THOC1, THOP1, THRA, TIAL1, TIMM44, TLK2, TLN1, TMEM145, TMEM214, TMEM63B, TMEM63C, TMEM8B, TMUB2, TNIK, TNK2, TNPO2, TPD52L2, TPGS2, TPM1, TPM3, TRA2A, TRA2B, TRAFD1, TRAPPC3, TRIM28, TRIM9, TRIO, TRMT1, TRMT2A, TRO, TRPC4AP, TSC1, TSC2, TSC22D4, TSPOAP1, TTBK1, TTC19, TTYH1, TUBGCP2, TUBGCP6, TUG1, TXNL1, TYRO3, U2SURP, UBAP2L, UBE2D3, UBE2I, UBE2J2, UBE2O, UBE4A, UBR4, UBR5, UBXN6, UGGT2, UHRF2, ULK1, UNC13A, UNC13B, UNC45A, UNC50, UNC5A, USP16, USP19, USP21, USP28, USP48, VARS2, VEGFA, VPS13C, VPS16, VPS51, VPS52, WDR13, WDR18, WNK2, XPO6, YLPM1, YME1L1, YTHDC1, ZDHHC8, ZFC3H1, ZFTRAF1, ZFYVE27, ZFYVE28, ZMYM3, ZMYND8, ZRANB2, ZSWIM8, ZYX

Column: ALZ-17-984-s001.txt--ENSEMBL_human
Caption: Supplementary information  Click here for additional data file
Genes (743): ABCA2, ABCC5, ABCC8, ABTB1, ACAP2, ACAP3, ACBD4, ACHE, ACIN1, ACSL6, ACSS2, ACTL6B, ACTN1, ACTN4, ADAM11, ADAM15, ADAMTS10, ADAR, ADGRB1, ADSS2, AFDN, AGRN, AIFM3, AKAP8L, AKT2, AKTIP, AMZ2, ANAPC2, ANAPC5, ANK3, ANKRD10, ANKRD13D, ANKRD24, ANKS1B, ANO8, AP2A1, AP3D1, APBA2, APBB3, APC2, APPL1, APPL2, ARFGAP1, ARFGAP2, ARFIP2, ARGLU1, ARHGAP21, ARHGAP33, ARHGEF1, ARHGEF17, ARHGEF2, ARHGEF4, ARHGEF40, ARHGEF7, ARPP21, ARRB2, ARSA, ARVCF, ASAH1, ASIC1, ATAD3A, ATF6B, ATG16L1, ATG16L2, ATG2A, ATL2, ATOSA, ATOSB, ATP11A, ATP11B, ATP6V0B, ATP8B2, ATXN7L2, AUP1, B3GAT1, B4GALNT4, BACE1, BAG6, BAIAP2, BAIAP3, BCAN, BCLAF1, BEGAIN, BIN1, BIRC2, BLTP3B, BOP1, BRD2, BRD8, BRD9, BRSK1, BRSK2, BRWD1, C2CD5, CABIN1, CABP1, CACNA1A, CACNA1B, CALCOCO1, CAMKK1, CAPN2, CARMIL2, CARS1, CASC3, CASKIN1, CC2D1A, CC2D1B, CCAR1, CCAR2, CCDC136, CCDC88A, CCNH, CCNL1, CCNL2, CCNT2, CCP110, CCT6A, CDC16, CDC34, CDC42BPB, CDK17, CDK18, CDK5RAP3, CELF5, CFL2, CHKA, CHPF2, CIC, CINP, CIT, CIZ1, CKAP5, CLASRP, CLCN7, CLK2, CLK4, CLUH, CNOT1, CNOT12, CNOT3, CNTN2, COG1, COLGALT1, COPG2, COQ9, CORO1A, CORO1B, CORO2B, CPNE9, CPSF1, CPSF6, CPSF7, CPT1C, CREB3, CRELD1, CROCC, CRTC1, CRTC2, CRY2, CSNK1A1, CSNK1E, CTNND1, CTSA, CTTN, CTTNBP2, CUEDC1, CXXC1, CYP46A1, CYTH1, DAP3, DAPK1, DAZAP1, DBN1, DCLK2, DDHD2, DDX5, DENND4B, DENND6B, DFFA, DGAT1, DGKQ, DGKZ, DHX15, DHX30, DIP2A, DMPK, DMTF1, DNAJC7, DNM1L, DNM2, DNMT3A, DOCK10, DOCK3, DOCK4, DOCK9, DOP1A, DOT1L, DPF1, DPF2, DPP6, DPYSL4, DTNA, DZIP1, EDC4, EEF1B2, EEF1D, EIF2AK4, EIF2D, EIF4E2, ELP1, ENSA, EPN2, EPS15L1, EVI5L, EVL, EXOC7, EXOSC10, FAAH, FAM120A, FAM120B, FAM171A2, FAM193B, FAM53C, FAR1, FARP1, FASTKD4, FBRS, FBRSL1, FBXL2, FBXL5, FBXO44, FCHO1, FGFR2, FHIP2B, FHL1, FIBP, FKBP15, FLII, FLNB, FLOT1, FNBP1, FNBP4, FNDC4, FSD1, FUBP1, FUS, GAA, GBA2, GBF1, GGA1, GGA2, GGT7, GIPC1, GLT8D1, GNAO1, GNAS, GNPAT, GNPTG, GOLGA2, GPR162, GPS1, GPSM1, GRAMD1A, GRIA2, GRIK2, GRIN1, GRIN2C, GRIPAP1, GRN, GTPBP2, HAGH, HAPLN2, HARS2, HBS1L, HDAC3, HDAC5, HDAC7, HECTD1, HERC4, HERPUD2, HEXB, HEXD, HGS, HID1, HMGN3, HNRNPA2B1, HNRNPA3, HNRNPH1, HNRNPH3, HNRNPL, HNRNPU, ICA1, ICAM5, IDH3B, IFFO1, IFT172, IGSF8, IGSF9B, IKBKB, ILKAP, IMPDH1, INF2, INPP4A, INPP5B, INPPL1, INTS1, INTS10, IP6K2, IPO13, IQGAP1, IQSEC2, IST1, IVD, IVNS1ABP, IZUMO4, JAG2, JAM3, JMJD1C, JOSD2, KALRN, KCNC1, KCNC3, KCNH3, KCNIP2, KCNJ9, KCNQ2, KCNT1, KCTD17, KCTD6, KIFC2, KIFC3, KLC1, KLHDC2, KLHL22, KMT2E, KNDC1, KTN1, L1CAM, LAMTOR2, LAS1L, LDB1, LEMD2, LIN7B, LLGL1, LMNA, LMO7, LMTK3, LONP1, LPCAT4, LRP3, LRRC7, LTBP3, LTBP4, LZTR1, LZTS2, M6PR, MACF1, MADD, MAGI1, MAN1B1, MAN2A2, MAN2C1, MAP2K7, MAP3K10, MAP3K12, MAP6, MAP7, MAPK11, MAPK8IP1, MAPKBP1, MARCHF7, MARK3, MAST3, MAT2A, MATK, MAU2, MBD6, MCCC1, MCF2L, MCM3AP, MDM4, MEAF6, MED12, MED23, MED24, MED25, MEPCE, MFN1, MGAT4B, MGAT5B, MIA3, MIB2, MICAL2, MICAL3, MIGA2, MINK1, MKNK2, MLLT6, MON2, MPRIP, MPV17, MROH1, MRPS15, MRPS5, MSI2, MTA1, MTA2, MTHFR, MYBBP1A, MYEF2, MYO18A, MYO9B, NAA20, NACA, NACAD, NADK, NAE1, NAGK, NAP1L1, NARF, NAV2, NAXD, NCBP1, NCKIPSD, NCOR2, NDOR1, NDUFS2, NDUFS3, NDUFV1, NECAB3, NEURL4, NFASC, NGEF, NIPBL, NISCH, NOC2L, NOL7, NOS1AP, NPDC1, NPRL2, NR1D1, NR4A1, NRBP1, NRBP2, NRDC, NRXN2, NSUN2, NT5C2, NUB1, NUMA1, NUMBL, OCIAD1, ODF2, OGDHL, ORC4, OTUD5, OXA1L, P4HTM, PAN2, PANK2, PANK4, PAPOLA, PAXBP1, PBX2, PCBP2, PCMTD2, PDCD5, PDE4DIP, PDLIM7, PDXDC1, PER1, PFKP, PGP, PHB2, PHC1, PHF1, PHLDB1, PHTF1, PI4KB, PIAS2, PITPNM2, PKD1, PLEC, PLEKHA6, PLEKHG5, PLXNA3, PLXNB1, PLXNB3, PLXND1, PMPCB, PNCK, PNPLA6, POGZ, POLG, POMGNT1, POU6F1, PPFIA4, PPIL2, PPP1R12C, PPP1R21, PPP6R1, PPP6R2, PRKCSH, PRMT2, PRODH, PRPF38B, PRPF39, PRPSAP1, PRR7, PRRC2A, PRRC2C, PRRT1, PSIP1, PSMD13, PSMD3, PTCD3, PTDSS2, PTMS, PTOV1, PTPN1, PTPN23, PTPRD, PTPRN, PXK, PXN, QARS1, R3HDM1, RAB11FIP3, RABL6, RAF1, RAI1, RALGAPA1, RALGDS, RAPGEF3, RBBP4, RBBP6, RBCK1, RBM10, RBM17, RBM26, RBM39, RBM5, RBM6, RCBTB1, RECQL5, REEP2, REPS1, RIMBP2, RIPOR1, RNF112, RNF126, RNF220, RNPS1, ROGDI, RPL28, RPS6KA4, RPS6KL1, RSRC2, RUFY2, RUSC2, RXRB, RYR3, SAFB, SAFB2, SART1, SART3, SAT1, SBF1, SCAF1, SCAP, SCN1B, SCRIB, SEC61A2, SEPTIN11, SETD5, SF1, SFPQ, SFSWAP, SGSM2, SGSM3, SH2B1, SH3GL1, SH3GLB2, SHANK3, SHARPIN, SHC2, SHISA7, SIDT2, SIN3B, SIRT2, SLC12A5, SLC22A17, SLC25A27, SLC25A28, SLC25A36, SLC27A1, SLC27A4, SLC35H1, SLC38A10, SLC6A6, SLC6A7, SMARCD3, SMG9, SMPD4, SNF8, SNRNP70, SNX1, SNX14, SNX17, SORBS3, SPAG9, SPEG, SPPL2B, SPTAN1, SPTBN1, SPTBN4, SRCIN1, SREBF1, SRGAP2, SRRM2, SRRM3, SRRT, SRSF10, SRSF11, SRSF6, SSBP4, SSH3, STARD3, STAT2, STK11IP, STK25, STRIP1, STRN4, SUGP1, SUN1, SYMPK, SYNGAP1, SYT3, SYT7, SZT2, TAF15, TAFAZZIN, TAMALIN, TAOK2, TBC1D10B, TBC1D13, TBC1D17, TBK1, TBKBP1, TCEA2, TCERG1, TCP1, TECR, TFRC, THOC1, THOP1, THRA, TIAL1, TIMM44, TLK2, TLN1, TMEM145, TMEM214, TMEM63B, TMEM63C, TMEM8B, TMUB2, TNIK, TNK2, TNPO2, TPD52L2, TPGS2, TPM1, TPM3, TRA2A, TRA2B, TRAFD1, TRAPPC3, TRIM28, TRIM9, TRIO, TRMT1, TRMT2A, TRO, TRPC4AP, TSC1, TSC2, TSC22D4, TSPOAP1, TTBK1, TTC19, TTYH1, TUBGCP2, TUBGCP6, TUG1, TXNL1, TYRO3, U2SURP, UBAP2L, UBE2D3, UBE2I, UBE2J2, UBE2O, UBE4A, UBR4, UBR5, UBXN6, UGGT2, UHRF2, ULK1, UNC13A, UNC13B, UNC45A, UNC50, UNC5A, USP16, USP19, USP21, USP28, USP48, VARS2, VEGFA, VPS13C, VPS16, VPS51, VPS52, WDR13, WDR18, WNK2, XPO6, YLPM1, YME1L1, YTHDC1, ZDHHC8, ZFC3H1, ZFTRAF1, ZFYVE27, ZFYVE28, ZMYM3, ZMYND8, ZRANB2, ZSWIM8, ZYX

Column: ALZ-17-984-s007.tsv--ensembl_id; ALZ-17-984-s007.tsv--gene_name
Caption: Supplementary information  Click here for additional data file
Genes (5): COPB2, HERC3, LZTS2, RGR, RTKN
